Paper: PMC4390316
Gene lists read by software from the paper's tables and supplementary files (Rummagene). Names were converted to human gene symbols, whatever the organism studied; row order is not kept.

Column: pone.0121124.pdf-1-antigens
Genes (24): CCR4, CCR5, CCR6, CCR7, CD2, CD244, CD27, CD28, CD44, CD69, CD99, CXCR1, CXCR3, CXCR4, DPP4, FAS, ICOS, ITGB2, KLRD1, KLRF1, KLRK1, LAMP1, NT5E, SLAMF1

Column: pone.0121124.s003.xlsx-Table_S3-antigens
Caption: activation, in DN MAIT cells, compared with HD (Fig. 2 and Table 2 and **S3 Table**)  Statistics of the cell surface antigen MFI in total, CD8+, and DN MAIT cells from HD, FMS, RA, and SpA.Some samples are missing due to the rarity of MAIT cells. Cell surface antigens are categorized as shown. MFI for the indicated cell surface antigen is depicted. total MAIT cells, CD8+: CD8+ MAIT cells, DN: DN MAIT cells.(XLSX)  Click here for additional data file
Genes (25): CCR4, CCR5, CCR6, CCR7, CD2, CD244, CD27, CD28, CD44, CD69, CD99, CXCR1, CXCR3, CXCR4, DPP4, FAS, ICOS, IL7R, ITGB2, KLRD1, KLRF1, KLRK1, LAMP1, NT5E, SLAMF1

Column: pone.0121124.s006.xlsx-Table_S6-antigens
Caption: while CXCR4 expression has declined in total and CD8+ MAIT cells (Fig. 6 and **S6 Table**)  Statistics of the cell surface antigen MFI in total, CD8+, and DN MAIT cells before (pre) and after (post) the drug treatment interruption in FMS.Cell surface antigens are categorized as shown. MFI of the indicated cell surface antigen from the same individuals (n = 9) is shown. total: total MAIT cells, CD8+: CD8+ MAIT cells, DN: DN MAIT cells. P values were calculated with the Wilcoxon matched-pairs signed rank test. Asterisk indicates significance. *: P< 0.05, **: P < 0.01(XLSX)  Click here for additional data file
Genes (11): CCR4, CCR5, CD27, CD28, CD69, CXCR4, DPP4, ICOS, IL7R, KLRD1, KLRF1
